Paper: PMC10564413
Gene lists read by software from the paper's tables and supplementary files (Rummagene). Names were converted to human gene symbols, whatever the organism studied; row order is not kept.

Column: aging-15-204981-s002.xlsx-Sheet1-Supplementary_Table_1_List_of_senescence_related_genes
Caption: list consisting of 279 cellular senescence-related genes from the CellAge database (https://genomics.senescence.info/cells/, seen in **Supplementary Table 1**)
Genes (277): MMP9 RPS6KA6 ATF7IP SENP1 MVK SIN3B PAK4 DHX9 BAG3 HJURP SIRT6 ITPK1 WNT2 FXR1 TBX2 BRAF TMSB4X DEK DPY30 CCN1 PTTG1 EPHA3 BRD7 TERT BTG3 LGALS3 PCGF2 DHCR24 PLA2R1 SENP7 LIMA1 TERF2 WRN MCL1 FOXO3 TFDP1 MAP4K1 SNAI1 VENTX HMGB1 ITSN2 AXL BLK IGFBP3 SRSF1 WWP1 LATS1 CCND1 BMI1 TRPM8 PIK3C2A CSNK1A1 TFAP4 CDK2AP1 MAD2L1 NOTCH3 MAP2K2 DDB2 MAP2K3 NUAK1 NDRG1 PPM1B ACLY ASPH CHEK1 YPEL3 SP1 MAGOHB SRC MAP2K1 ING2 YAP1 TNFSF15 ITPKB AR ITGB4 RUVBL2 GKN1 FOS PIK3R5 TNFSF13 SLC16A7 GLB1 PDCD10 KDM4A CPEB1 AKR1B1 PSMB5 CIP2A CDK1 IL1A NANOG ZNF148 WNT16 PEBP1 IGFBP6 NEK4 TPR PMVK PSMD14 KSR2 IGFBP1 BHLHE40 VEGFA UBTD1 E2F1 CDKN2AIP PDZD2 PRKCD SPOP CDK4 ADCK5 MARCHF5 SOD1 EHF PBRM1 SGK1 HDAC1 STK32C ASF1A PDIK1L ZFP36 DUSP3 CSNK2A1 RNASEL EZH2 FASTK HRAS USP1 SLC13A3 EWSR1 MCRS1 PRPF19 CXCL8 TYK2 CDKN2B PATZ1 SUPT5H PML SOCS1 ING1 CBX8 CDKN1A ABI3 SFN IFNG RAF1 POU5F1 NTN4 SMARCB1 CDK18 ARPC1B STK40 PDPK1 DGCR8 BCL6 AGT SMARCA4 MAGEA2 MXD4 BLVRA MECP2 CAVIN1 AKT1 ZMAT3 LIMK1 BRCA1 MATK SIRT1 TOP1 SREBF1 KDM5B PNPT1 ERRFI1 NFE2L2 SPIN1 PPM1D SERPINE1 DLX2 IRF5 IRF7 NEK1 SENP2 RSL1D1 CAV1 HSPA5 SMURF2 SIK1 TRIM28 TXNIP AURKA MAP3K6 HIVEP1 MAGOH MAP2K7 PEX19 ETS1 ID1 TGFB1I1 RAD21 STAT5B G6PD CKB AAK1 ALOX15B GAPDH ETS2 CDKN1B GRK6 PIAS4 TACC3 NR2E1 RBX1 ID4 TP53 SMG1 PRMT6 CEBPB SELENOH GNG11 TXN HEPACAM MAPKAPK5 PROX1 KL SORBS2 P3H1 LEO1 CXCL1 NINJ1 SYK PKM RB1 HK3 FOXM1 MAPK12 NADK CTNNAL1 RUNX1 HDAC4 CBX7 CENPA PRKCH OTX2 MAPK14 MAP3K7 HSPB2 MAST1 CDK6 MYC PIM1 MYLK IRF3 SOX2 NEK6 DUSP16 RBP2 KCNJ12 ENDOG CDKN1C MORC3 SOX5 TP63 GATA4 XAF1 TLR3 WT1 POT1 IGFBP5 SIX1 MDH1 FBXO31 ATM NOX4 MOB3A CDKN2A MAP2K6

Column: aging-15-204981-s004.xlsx-mirnaDiff-Supplementary_Table_3_Differentially_expressed_genes_between_low_and_high_risk_groups
Caption: between the two groups, including 154 up-regulated genes and 117 down-regulated genes (Figure 8B). **Supplementary Table 3**
Genes (257): TMEM139 KRT6B KNL1 CLCA2 SFRP4 SMOC1 MUC6 ZNF683 WNT9A SESN3 PTGDS ZKSCAN8 ASXL2 EDIL3 TESC PITX2 MED12L GZMK CALB1 TM4SF4 MYO1A KRT31 NBPF10 GGTLC2 CCL5 HIPK3 RGL3 PSCA LATS1 FAT2 IL36G KIF1A DSC3 GJB1 TRIM9 AZGP1 HGD RORC GPR35 KIRREL1 ADAMTS15 FOLR1 PIGR IPMK MSLN KLRB1 TNFSF12-TNFSF13 PPP1R14D SCGB3A1 TBC1D10C CHRNB4 CTSE NCOA2 SPRR1A CARNMT1 MUC5B SERPINB13 HCST ATP2A3 JCHAIN IL36RN FOXJ1 SERPINA1 MIA SLC6A15 AKR1C2 CFB FABP4 BNC1 AMTN TRPV3 CFAP73 MYO7B RAET1L TCHH GPR156 ERN1 ZDHHC20 CDHR5 ACKR1 LRP4 CRACR2B DEFB1 EGFR FRRS1 ETV3 MACF1 SOCS7 ENTPD8 TENM2 HNMT NIPAL4 ZC3HAV1L SERPINB12 HOXD13 C4BPB MUC13 RAMP1 ERN2 SLC28A3 FGFBP1 AGR3 SERINC5 CD3D LIMS1 MLPH GPR15LG FOXP2 IL1A DDI2 SCGB2A1 FLG WFDC5 SPRR2A OASL CCNT1 REST SLC6A11 ARSL TGFBRAP1 GAS2L3 CAPN8 MUC2 CA12 ARL10 NKG7 BPIFB1 CFAP90 SFTA2 TMED7-TICAM2 ZNF827 HAS3 HOXC13 BARD1 KRT75 DDN KLF7 APLN VIPR2 P2RY1 MCTS2 CACNA1B ULBP3 DSG1 ZNF354C NIPAL1 PTHLH PTPRCAP FOXN1 LPAR3 SBNO1 GABRQ RNF168 PRKAR2A TFF2 AGR2 CDKL5 NKAIN4 SPDEF PLA1A GBP6 TMPRSS3 RASEF GJB6 IFI6 GTF2A1 GJA3 JSRP1 SPRR1B SPNS3 PLAAT4 LDLRAD3 ACY3 VSIG2 CRIP1 VIL1 GPR176 TMEM176A CDH17 SLC10A6 PNCK STRN IFI44L LYPD2 CLDN10 KLHL11 SLC44A4 KRT6C PTPRZ1 TMEM176B CYP4B1 GZMH EXOC6B SPRR2D TMEM125 RRAGC KRT24 ALDH1A2 TRIM31 HSH2D KLHL23 DDX21 LGALS4 TP63 AQP5 ADAM23 PCDHGA10 TFF1 SYNC IL6ST TSPAN5 RAPGEF6 CCL19 KRT6A WFDC2 MGAT5 MUC16 DSG3 USH1G IVL ZG16B ZNF699 SACK1B SHPRH CCL14 POMK UGCG KRT7 CASP14 KLHDC7A SACK1G KRT5 IFITM1 ISG15 CLDN3 HEPHL1 UHMK1 HACD2 DENND2C TNNC1 PPTC7 BARX1 EPS8L3 UBD TAOK1 GOLIM4 WNT3 FXYD2 PGLYRP3 LGALS2 PLA2G2D CNTN1 GPR157 PKP1 ALDH3B1 RHCG CACNA2D1
